Paper: PMC9237575
Source: Rummagene, which extracts columns of genes from supplementary tables. Genes are given as human symbols even where the study used another organism, and not in the table's order.

Column: Table_3.XLSX-Sheet1-Gene_name
Caption: 348 genes in the steelblue module, including 322 annotated genes and 26 new transcripts (**Supplementary Table 3**)  Steelblue module gene information statistical table  Click here for additional data file
Genes (275): MCM8, MUSK, CRHR2, KIF22, ESPL1, AHCY, BNC1, TMEM106C, DOK4, MASP1, STRIP2, FOXM1, KIF20B, APCDD1L, WNT11, STIL, NKD1, MBP, ANKRD2, HTRA4, HAS3, MKI67, ALDH1A3, VAT1, PELI3, KIAA1549, UHRF1, CHEK1, KIF20A, RHNO1, CENPF, LMNB2, PRC1, LZTS1, HOXC8, KIF4A, CCDC3, EN1, EIF4G3, AADACL3, CBX2, KBTBD11, DCBLD1, CCND3, RAD54L, ADAMTS6, NUF2, CEP55, MYO5B, FADS1, BIRC5, SHCBP1, SP6, GTSE1, PGBD5, VANGL2, BEND3, UBE2C, SLC35G1, NCAM1, NDC80, AURKA, E2F7, GEN1, RTN4RL1, KNTC1, MANEAL, E2F3, SULF2, NCAPG2, NCAPG, RNF180, RIMS4, NSD2, CUX1, STMN1, GRB10, HJURP, FZD10, GALNT15, ANLN, LYPLAL1, GOLGA7B, CDC20, MSX2, KIF24, CCNB1, CCNE2, KRT35, AURKB, CIT, LPCAT3, CBR3, BLM, DNA2, IGFBP2, RRM2, DLGAP5, MARCKSL1, CDCA8, KIFC1, KIF14, MIS18BP1, ANGPTL4, PKP2, HUNK, MUC2, CKAP2, CDC6, MIS18A, CENPE, SHISAL1, SLC1A5, TMEM100, PTCH1, WBP2, E2F1, PBK, DAPL1, DCLK3, HMGB3, TPX2, BRCA2, DGKG, NAA40, SLC1A7, PLK4, MCM2, SLC7A1, TK1, PLAC9, BUB1B, PALD1, CCNB2, FHOD3, ITGB6, DTL, ESM1, EIF4G1, CLDN10, SCUBE3, COPS9, DDAH2, CENPT, GINS1, E2F8, SGO1, SLC39A14, HOXC13, PDZD4, ACOX2, HS6ST2, ARHGAP11A, DUSP26, SHH, CDC25C, TTK, PIMREG, MT4, CAMK2N1, TTLL1, KIF23, TYMS, ASPM, ASS1, S1PR3, HMMR, CDCA3, KCNJ11, CDK1, ATAD5, THEM6, PSAT1, NCAPH, FANCD2, SLC6A4, CDC25A, ERCC6L, ZBTB8B, CBS, KIF2C, ALDH2, CENPL, RSPO1, LRP8, KPNA2, TCEA3, BAMBI, NUSAP1, RTL5, CDCA2, PCLAF, FAM171B, PKP4, SMC2, RNF34, TICRR, HHIP, SLC35B4, ALOX12B, LEF1, JAG1, TACC3, FAM169A, HSD11B1, CDCA4, FAM89A, BUB1, NEIL3, ZWILCH, HELLS, MEX3A, SLC1A4, BNC2, FAM107A, UCK2, FLRT1, TFRC, PRR11, EXO1, CKS2, KNL1, NEO1, CENPA, CENPK, IQGAP3, INHBB, MXRA8, EGR3, RMI2, SMC4, CDH3, TNIP1, POLE, MEX3B, E2F2, NEK2, DLX3, SNRPG, CKAP5, SLC25A15, LMNB1, KRT84, KIF11, SPC24, MFAP4, MYO5C, BRCA1, GCLC, CENPN, SLC7A5, HEYL, CKAP2L, CRISPLD1, CCNF, RBL1, CENPW, KIF15, TOP2A, BMPER, ALDH18A1, MASTL, WIF1, ECT2, CDT1, MAP7, LTBP4, SPAG5, CLSPN, MPPED1, PDK4, RACGAP1, ENTPD3, DEPDC1, BRI3BP

Column: Table_1.XLSX-Sheet1-Gene_name
Caption: content 40–60%, and other parameters as default values. The primer sequence is shown in **Supplementary Table 1**  Primer sequences of candidate gene and reference genes  Click here for additional data file
Genes (11): BAMBI, E2F3, WNT11, CCND3, WIF1, LEF1, NKD1, FZD10, CDC25A, GAPDH, CDC6
